Paper: PMC12608093
Gene lists read by software from the paper's tables and supplementary files (Rummagene). Names were converted to human gene symbols, whatever the organism studied; row order is not kept.

Column: ACEL-24-e70240.nxml-TABLE_2-Gene_name
Genes (7): CDKN1A, CDKN2A, IFIH1, IFNB1, RIGI, TBP, TP53
